Paper: PMC13137955
Gene lists read by software from the paper's tables and supplementary files (Rummagene). Names were converted to human gene symbols, whatever the organism studied; row order is not kept.

Column: ijbsv22p4243s2.xlsx-Sheet1-hTFtarget_E2F3
Genes (882): ZNF57, PSENEN, MT1B, TSSK4, ROM1, PRSS8, GTPBP3, WDR38, FOXM1, MT2A, SH3GL1, DNM2, PRMT5, FLOT1, HDDC3, PGD, ID3, HIF3A, DCDC2B, CAMKV, DHX30, PAQR4, IQCN, DPY19L1, GNA13, HAUS4, KMT2B, HYAL2, USP2, OGFOD2, HEXIM2, CDR2L, ZNF114, PSMB5, UNC93B1, NSD3, ISG20, DNAJA3, STING1, HINFP, AP5S1, CDCA3, IGFLR1, PHLDB1, DEPDC1B, EVPL, MYPOP, FXYD3, GABPB2, SYNGAP1, RIBC2, RPL23, CDC25B, E4F1, MT1E, TUBB4B, SNRK, ISYNA1, BRME1, SIRT2, H2AC12, NOL3, SLTM, PHF12, CCDC9, ZFP36L1, DFFA, ANLN, MPND, NRL, PLXNA3, TMEM120A, BIRC5, B4GALT3, ISG20L2, NSUN5, LSM4, MRPS27, PHETA2, PIPOX, GPT, ALOX12, TXLNA, ZNF324, LBHD1, CORO7, PFKFB4, E2F1, LTBP3, ISCU, HSPA1B, LRIG1, NRGN, SRA1, NUDT8, ATG4D, GCSH, EMP3, STARD3, BUD23, H2AC8, ANO8, ARL4D, INTS5, NKIRAS2, AOPEP, RBL1, MTX1, DDIT4, FARSA, RASIP1, NDUFAF3, MRPS7, PIH1D1, EIF1, MRPL38, P4HTM, RALGAPA2, CBX5, LTN1, SRSF1, H1-2, TMED6, RNF31, VAMP1, KLHDC4, EMSY, U2AF1L4, TBC1D24, PAFAH2, DLL4, KLHL27, ZNF611, PRXL2B, SARNP, H2BC5, PTP4A2, CUTA, CDC6, ZNF385C, ADAMTS4, QTRT1, NMRAL1, BACC1, SF3B4, USP28, MXD3, PRCC, YPEL3, CFAP74, SCAI, ATP6V0D1, DUSP7, SEL1L, CD63, MDP1, FDX2, MOCS3, URGCP, GSK3A, SH3BP1, BCDIN3D, RAB24, H4C1, SEMA4B, TULP3, INAFM1, WEE1, LMAN2, MATCAP1, PTCD2, H4C2, MRPL34, GCN1, EIF3K, EMC9, SLC39A1, CCNF, APBB3, LPCAT3, ZFHX2, ZFYVE19, SPHK2, CALML6, CD320, CDCA7L, HNRNPL, TRIP10, STPG3, PRP4K, WDR6, CENPS-CORT, TLE6, DNAJC17, PSMA6, PLCD3, OGDH, DOT1L, PHB2, SART3, NFATC1, COL7A1, KIAA0319, SIK2, ZMAT2, AFMID, ARPC5L, RHNO1, DEDD2, LPAR5, GLI4, CHTOP, VPS25, GPATCH4, CELSR3, SPAG4, GTPBP2, TBX6, ZNF324B, ABHD11, DLGAP5, FRMD8, FBXL8, CHMP4A, NCAPD2, UFC1, CCAR2, NUP98, TEN1, ESD, C14orf93, CDC42SE1, MRPL58, SPC24, RBM12, OTUD3, SYCE2, RPL35, GTF3C6, C1orf56, CCDC28B, GTF2H3, EIF4EBP1, PICALM, AP2M1, C2CD2L, AEN, IER3, NCOA5, MSH5, SLC39A3, PHKA2, ULK3, H2AX, MAZ, FLAD1, MATCAP2, FAIM, ECSIT, H2AC7, RPL13A, BCL6B, MUC1, QTGAL, ATG2A, MRPL24, COMTD1, UCN2, SAR1A, AP3D1, GDPD3, UBE2Q1, DAND5, ACTL10, MIF4GD, NAXE, OPA3, SYMPK, FBXO31, PEX14, FICD, H2BC3, NECAB3, POLR2E, MVP, MT1M, NOP53, CIMIP2A, RPS27, RPL3, FEM1A, S100A13, MLLT11, EIF2B1, NOL12, PHAF1, SYNGR2, EHD1, SSR1, DDX17, PKMYT1, EEIG1, NCOR2, ABCB9, SRSF10, CHRAC1, MST1R, CDK3, PAGR1, TPI1, PABPC1L, MRPL51, ZNF862, MRPS24, APOA2, ERF, APEH, DALRD3, CREB3L4, SLC27A3, POLE2, C12orf57, JUND, PBK, SSC5D, RAD18, VPS4A, CCDC137, KRI1, ZNF575, RAB4A, SCAMP5, TEC, TMEM62, TGFBR3, ELF3, ZBTB9, HMGB1, CIZ1, CTDNEP1, NAT14, C7orf25, HCN3, THBS3, MPG, DYNLL1, EIF2B5, DCAF11, GOLPH3, SYNGR4, MAP1LC3B, ZNF747, ROCK2, PPP2R5B, TMEM245, HEXIM1, NAGA, ARMH3, HSF4, ESR2, EHMT2, EHMT1, HYAL1, H3C1, TPX2, MFRP, HMBS, ZBTB7B, ECI1, GMPR2, PRR14L, GANAB, JTB, CNTLN, RFC4, SHC1, CDH24, ZNF696, TNS2, RBM25, DPAGT1, SMC1B, ATP5PD, VPS33B, DBP, ITFG2, JPH4, ATP6V1F, ACBD3, WDR18, ZNF783, NDUFS2, PRELID1, TBX10, RNASEK, ACRBP, C15orf62, POLR1A, STAT3, RPL9, EIF2AK4, CLDN7, BECN1, CYB561D2, GMEB2, ZNF628, RNF103, H4C4, CPNE6, SORBS3, CLK2, ZFYVE1, SACK1E, SH2D3A, CFAP53, EIF4B, TM9SF1, TOMM34, ZNF668, SLC25A45, ECH1, IZUMO1, SLC43A3, PSME3, CARMIL3, RDM1, ZNF526, ZNF446, NADK2, TLNRD1, LETM1, DHX37, H1-4, EPB41, CDKN2D, KREMEN2, ANKHD1, SMDT1, LDLR, SLC44A2, TMUB2, ZNF646, COG8, TDP2, MAD2L1BP, NDUFV1, PPP1R16A, LRRC25, NPHP3, H1-6, ALDH16A1, ITGA7, RDH5, ZMYND10, B9D1, GDPGP1, SNRPB, SIRT4, GADD45B, CENPB, TMEM222, TSNAX, FMNL3, CC2D1A, USP36, PROSER3, NANOS2, DPM1, TFRC, H1-3, H2AC4, POLR3K, MLST8, PTMA, H2AC6, BAZ2A, RPL18, DHRS7B, RPS3, S100P, CWC25, BAHCC1, RFWD3, CHAC1, PGAP2, PRDM7, DDX56, SREBF2, ZNF771, TINF2, TRIM56, RPLP0, ISG15, HSPB6, GABARAP, NUP43, SLC16A13, PHF2, UQCC3, SCAMP2, TLCD3B, GDF15, MYC, SYPL1, H4C9, SLC35A4, NMT1, LENEP, ACOX1, VAV2, MT1F, PARVB, C19orf38, EML3, DDA1, NDUFA6, PKD1, CSKMT, BLOC1S1, GATAD2B, NUP85, SCAMP4, TYK2, KIFC2, PLPP5, PACSIN2, H2BC12, E2F4, CRTC2, LYPD3, MLKL, TAPBPL, RNF26, AKAP1, LIN37, TCIRG1, SIX5, MARK2, VPS11, ZNF384, IQCC, GBA1, IPO9, MOGAT3, BOD1, GPR4, SPRED2, ZNF343, COA3, ZNF774, EIF4A2, MDC1, PHF20, CTCF, NPRL2, RASSF1, LSM2, H3C4, FDPS, IFRD2, JADE2, ZNF653, TEDC2, H4C5, LRRC14, GADD45GIP1, CHMP3, C20orf144, MTMR11, RNF103-CHMP3, RHBDF1, NANOS3, GPX4, CENPM, PGLYRP1, HES4, VKORC1, KCTD2, BRICD5, ALDOA, MRPL15, LRTOMT, TMEM52, ACBD4, ODAD1, THOC6, ATP6V0E2, C2, AGRP, KIF22, CUX1, BSCL2, PPP4C, AVPI1, SGTA, FOXA3, CHD2, SLC10A3, RUSC1, GMPPB, RECQL4, RAD51B, CPNE1, H1-1, REXO1, TEF, ZNF83, LUZP1, RNPEP, EIF4EBP3, ANKHD1-EIF4EBP3, SCYL1, CD27, TMEM143, SNAPIN, ILF2, NUMA1, GPR108, TMBIM6, ABCA7, KIAA0040, GGA3, QRICH1, SRP14, LTBP4, LSMEM2, CALR, HCFC1R1, LRRC23, UBXN1, NELFB, TRAF7, S100A16, LIAS, C1QTNF5, L3MBTL2, TMEM253, PPCDC, NCKAP5L, EXPH5, THTPA, TIMM29, NTN3, HNRNPC, TMED1, SNRNP25, FANCC, ARRDC1, ATN1, GSAP, DMWD, PHF1, UQCRC1, IMPDH2, ESAM, TOR4A, CCNDBP1, TICAM1, DCAF1, RBM23, STPG1, SSBP4, PRSS36, NBN, GCHFR, H2BC11, HYCC1, RTEL1, FUS, TOMM40L, KEAP1, ELP5, VDAC2, CA11, FLNB, BCL2L1, SLC26A6, RNF123, MAP3K6, CASKIN1, LAMTOR1, PCIF1, MTA2, PWWP2A, HSPA1L, LAGE3, DNAJC7, PTPN6, CXXC1, MAN2A2, KCP, MST1, RMDN3, PKLR, EEF1G, SEMA3B, TNRC6C, ZBTB32, ZNF688, PANK3, TIAL1, ING4, NADK, ZFYVE27, TUT1, BAK1, NIP7, METTL25B, SPSB2, TMEM109, KIF16B, TUSC2, GPR3, PPOX, MTHFD1, MON1A, SLCO4A1, PPIF, PDF, PLA2G15, TMEM208, VGF, BLOC1S5, PSME1, ACADVL, DNM1, RAB8A, FBF1, ZNF335, SMUG1, ADAT3, PRDX3, RRM2, THOP1, TRAIP, ST3GAL2, CABLES2, RAVER1, BBLN, ADNP, KIFC1, B3GAT3, FUT1, DHTKD1, TUBB, H2AC21, TMC8, RHOG, MMEL1, RAD23A, ATP8B3, H2AC20, TCTN2, DPM2, MAPK7, S100A1, TMEM89, SBNO1, RIPOR1, H2BC21, PNRC2, PLEKHN1, TTLL13, TRIM47, GSS, H2AC11, PRC1, DLG4, HES1, NBPF1, FOLR3, SRSF9, PRELID2, SPOUT1, ZNF768, DNASE1L2, UBE2G1, HMOX2, RCCD1, TYSND1, CEP70, FAM174B, EEF1E1, KAT8, HYAL3, ZNF503, H3C2, BRI3BP, DMPK, LCN12, KLF16, UXS1, PRPF19, S100A14, CCNE1, HSPA1A, ARL6IP4, PRRT2, AP1S1, UNC45A, DVL2, USP21, MAPRE2, VPS18, BOLA1, MAP4K1, AP1G2, RNF43, EMG1, SLC25A19, PSME2, PHF23, PCK2, ZBTB45, PPP1R1B, TMEM115, ELOVL5, STK4, ACOT13, ATP5F1B, STAP2, IRF2BP1, NEDD8-MDP1, ARHGEF19, CACNA2D2, EXOC3L1, OXLD1, PRSS53, SPEF1, ANAPC15, NAA40, SLC27A5, RDH10, CIB1, ZNF219, WBP2, UBL4A, ENTREP3, B4GALT4, SLC33A2, E2F2, H4C3, PGP, FOXH1, MT1A, WNK4, MAMSTR, CDK5RAP2, NAT16, H3C6, NSD2, TK1, NEDD8, CIC, CRYBG2, CKS1B, ESRP2, UNC13D, C11orf98, KMT5A, PPP5C, CNTD1, CCDC61, DENND2B, TMED4, H3C3, USP5, YIPF2, S100A6, BNIPL, FITM1, NDUFS8, C8orf82, HDGF, VCPKMT, ABHD8, ATP9B, RAB13, LRRC24, CENPS, RAB26, NAPEPLD
